Paper: PMC3930420
Source: Rummagene, which extracts columns of genes from supplementary tables. Genes are given as human symbols even where the study used another organism, and not in the table's order.

Column: jcmm0018-0344.nxml--Genes
Caption: except SOX9 and ACAN. The primers and their specific annealing temperatures are listed in **Table 1**  Primer pairs used to study the tri-lineage differentiation potential of human mesenchymal stromal cells by RT-PCRGAPDHPPARG2LPLFABP4RUNX2OCNOPNSOX9ACANCOL10A1
Genes (10): ACAN SPP1 RUNX2 SOX9 LPL FABP4 GAPDH COL10A1 PPARG BGLAP
